Source: Rummagene, which extracts columns of genes from supplementary tables. Genes are given as human symbols even where the study used another organism, and not in the table's order.

Genes (17): ACKR2, C12orf57, C3, C4A, C5, C6, C7, C9, CD80, CENPX, DIO3, ENPP3, MAB21L3, NDUFA2, SEMA4D, TWF1, UBA7
Column: 41467_2021_26986_MOESM26_ESM.xlsx-SFig_4a-Fission

Paper: PMC8602322
